Paper: PMC8729327
Gene lists read by software from the paper's tables and supplementary files (Rummagene). Names were converted to human gene symbols, whatever the organism studied; row order is not kept.

Column: 12008_2021_Article_822.nxml--Stage
Caption: Comparison of failure risk values of remote office service design touch point of Y companyRisk priority number RPNF1F2F3F4F5F6F7F8F9F10F11F12
Genes (9): F3 ATP5PF F12 F2 F7 F10 F11 F9 F5

Column: 12008_2021_Article_822.nxml--Code; 12008_2021_Article_822.nxml--Failure_mode_code
Caption: Comparison of failure risk values of remote office service design touch point of Y companyRisk priority number RPNF1F2F3F4F5F6F7F8F9F10F11F12
Genes (10): F5 F8 F9 F12 ATP5PF F11 F10 F2 F7 F3
